Paper: PMC9900437
Source: Rummagene, which extracts columns of genes from supplementary tables. Genes are given as human symbols even where the study used another organism, and not in the table's order.

Column: mmc1.docx-0-Gene_name
Caption: Multimedia component 1
Genes (6): ACAN CD163 CD86 GAPDH MRC1 SOX9
